Paper: PMC6497032
Gene lists read by software from the paper's tables and supplementary files (Rummagene). Names were converted to human gene symbols, whatever the organism studied; row order is not kept.

Column: giz003_supplemental_file.docx-6-Gene_Symbol
Caption: Click here for additional data file
Genes (167): GNB1, BAIAP2L2, CORIN, NAGPA, PKP3, PAPSS2, CDADC1, RNASEL, SNX18, PHLDA1, PPP2R2A, RPRML, WDR12, ZDHHC20, ITPK1, SYTL1, LMO4, SH2D4B, ADD2, SENP1, FETUB, NEXMIF, CARHSP1, STRA8, COL4A1, RAB26, RUNX1, NR2E3, SPAG16, MYF5, MAPK1, NCLN, SDK1, TERT, RFC1, TUBB6, TCAF2, NHP2, SPECC1L, SLC7A2, IGSF21, AKAP13, CCDC89, RASGEF1A, GPX2, S100A11, ATP7B, TCIRG1, SLC12A3, CABP4, ANXA11, ADAMTS20, TAF4, PHLDA3, ARAP2, NCKAP1, DNAL1, FGFR1, PAQR7, IDO2, TSPAN9, RSPH14, PDS5B, SLC9A2, HABP2, APOBEC2, AGL, NTRK2, ALDH3A2, NDRG1, CTSD, GNG10, PMP22, ERH, ASIC1, CENPK, HAUS1, TCF12, DCST2, PRUNE1, B3GLCT, CBX2, TPBG, MOB3C, TRPM7, PI4KB, GSTK1, TSR3, GPR88, COLEC12, CCN5, C8orf48, CBLL1, PARVB, FGF7, ATIC, LIMS1, DNAJB12, NACA, MCTP1, SLC22A2, PPM1K, GCN1, ATP10B, ACSS3, TAF10, LAD1, SH3BGR, RIPK4, PAFAH1B2, DOCK8, ZEB1, WDR27, OSTN, PLPP6, AFG2B, TAF4B, IDE, WWP1, ZCCHC7, ZWILCH, KCND3, IMPG1, ITPKB, SLC25A27, KIF3C, SLC25A10, HTR2A, SUGT1, DRC3, TRAFD1, COL4A5, TRH, AGAP3, MRPL34, ALAD, GPATCH2L, RBP2, G6PC2, EVI2A, FGD6, CPLANE2, MYOC, RELN, RPS25, GJB1, POLH, SH3PXD2A, MTBP, MECOM, DNAH9, CCDC181, P3H4, CCDC149, GAB2, MAML2, SERBP1, CYFIP2, TAF11, PTDSS1, PTPN11, BPIFB2, UBE2Q1, SPCS3, MGARP, BARHL1, MZT1
